Source: Rummagene, which extracts columns of genes from supplementary tables. Genes are given as human symbols even where the study used another organism, and not in the table's order.

Genes (37): GPX2 MACROH2A2 CD177 WNT5A ANGPT1 PSRC1 RAD51 CSN1S1 CPE CSN2 BUB1B SCRG1 HIGD1A PIK3C2G SLC38A1 BCAR3 TSPAN1 KNL1 SERPINB5 GJB1 SLC38A3 NCAPH SFTPD BTN1A1 KRT23 PGLYRP1 SPP1 CDC25C SPINK5 PROM1 SLC6A15 PGF BUB1 CRISPLD2 POLE2 OIP5 RRM2
Column: CTM2-14-e1554-s002.docx-7-Unnamed_0

Paper: PMC10859882
